Source: Rummagene, which extracts columns of genes from supplementary tables. Genes are given as human symbols even where the study used another organism, and not in the table's order.

Genes (14): BDNF, COX5A, COX5B, CPLX2, DDIT3, FIS1, MFN1, MPC2, OPA1, PGAM1, PRDX6, SDHB, SYT1, SYT12
Column: OMCL2020-5408452.nxml--Antibody

Genes (16): CPLX2, DDIT3, DLG4, FIS1, GRIN1, GRIN2A, MFN1, MFN2, MPC2, OPA1, PGAM1, PRDX6, SYN2, SYP, SYT1, SYT12
Column: 5408452.f2.xls-Sheet1-Unnamed_1
Caption: Supplementary Excel 2: all verification raw data of Western blot analysis  Click here for additional data file

Paper: PMC7301248
